Gene lists read by software from the paper's tables and supplementary files (Rummagene). Names were converted to human gene symbols, whatever the organism studied; row order is not kept.

Genes (61): NFASC, GRN, EEF2, FAS, ACTB, NRCAM, STMN1, PTBP1, DDR1, GPC1, LRP2, AIFM1, DCC, SDK2, RAB8A, GPC2, WDR1, CSN2, HMGB1, PTPRK, PTPRF, RHOA, CLIC4, LOXL2, CDON, PRMT1, UCHL1, CALR, CPT1C, ANXA2, MAP1B, PAFAH1B1, PRTG, PPP1CA, ATXN10, PPT1, VGF, MTPN, RTN4R, PCSK9, CNTN2, ABCD2, FN1, PRPF19, AGRN, GSTP1, PTN, PIP, ARF1, MFGE8, MEGF8, HMGB2, NCAM1, HDAC1, FKBP4, SLIT2, PDCD6, PCDH9, TENM2, NME1, TIMP1
Column: ijms-23-07787.nxml--Gene_Name
Caption: Methods. A total of 760 different proteins from five batches of NPC-CM were identified (**Table 1**)  Proteins of the conditioned medium of human PSA-NCAM+ neural precursor cells identified by a proteomic approachHDAC1MKHSP7CCATL1STMN1ANM1VINCMA2A1ARP2SEM3APRTGVIMEMEGF8GDNCDONRABP2GPC1WDR1FASRAB8AFKBP4VGF1433ZNCAM1SDK2CALRPCSK9SLIT2GSTP1MARCSPPT1SODCROA2CSN2MK01MTPNDJB111433GPTPRKHMGB1PTBP1DREBLRP2MAP1BMMP 10LIS1RHOATBB2ACTNB1HS90BPTPRZHMGB2CNTN2PRP19TEN2GDIAGPC2AGRINPCDH9NFASCGRNRL4HS90AACTBUCHL1TBB3PTNDPYL5DCC1433ERB11ANDKAA4EF2ARF1SAPTIMP1CLUSNESTRS7SYACNP1L1DPYL2AIFM1DDR1NRCAMPTPRFCAPR1COF1FINCCADH2B2MGATX10CADH4RTN4RALDRG6PIRS3PIPTCPAPP1ASYWCLOXL2PDCD6ANXA2MFGMCLIC4

Paper: PMC9319001
